Gene lists read by software from the paper's tables and supplementary files (Rummagene). Names were converted to human gene symbols, whatever the organism studied; row order is not kept.

Genes (5): ACTB, B2M, GAPDH, PPIA, RPS18
Column: v1.xml-Table_1-Gene_Symbol

Genes (6): GABPA, MEF2A, NRF1, SIRT1, TFAM, VEGFA
Column: v1.xml-Table_2-Gene_Symbol

Genes (5): MSTN, MYF5, MYF6, MYOD1, MYOG
Column: v1.xml-Table_4-Gene_Symbol

Paper: PMC5325790
